Source: Rummagene, which extracts columns of genes from supplementary tables. Genes are given as human symbols even where the study used another organism, and not in the table's order.

Genes (16): ANXA1 ANXA2 ANXA4 ANXA5 DMBT1 HSPA5 HSPA8 LTF NPPA OVGP1 PAEP PLG PTGDS S100A11 SPAM1 SPP1
Column: 239_2018_Article_9878.nxml--Abbreviation
Caption: For all identified genes, we used the PhyleasProg web server v3.**1**  List of the 16 proteins studied. Human sequences of the proteins were used for analysesANXA1ANXA2ANXA4ANXA5DMBT1HSPA5HSPA8LTFNPPAOVGP1PAEPPLGPTGDSSPAM1SPP1S100A11

Paper: PMC6267676
